Gene lists read by software from the paper's tables and supplementary files (Rummagene). Names were converted to human gene symbols, whatever the organism studied; row order is not kept.

Genes (9): MT-ND1, MT-CO3, MT-ATP6, MT-CYB, MT-ND2, MT-ND5, MT-ND4, MT-ND6, MT-CO1
Column: jpm-13-00599.nxml--Gene
Caption: or nephrotoxicity events. The summary of this analysis is presented in Table 2 and **Table 3**  mtDNA single-nucleotide variants detected in individuals with ototoxicity and nephrotoxicity, which were not associated with patients’ mtDNA haplogroups *MT-CO3MT-ND6MT-ND5MT-ND1MT-CYBnon-codingMT-CO1MT-ND2MT-ATP6MT-ND4

Paper: PMC10145258
